Source: Rummagene, which extracts columns of genes from supplementary tables. Genes are given as human symbols even where the study used another organism, and not in the table's order.

Genes (11): ANO6, TMEM59, NDC1, TMEM201, TMEM88, TMEM168, TMEM187, TMEM45A, TMEM106B, ANO1, TMEM163
Column: v1.xml-Table_II-TMEMs

Genes (11): TMEM59, ANO6, TMEM127, STING1, ANO1, TMEM63A, TMEM242, TMEM45A, TMEM88, TMEM65, TMEM72
Column: Supplementary_Data.pdf-0-TMEMs

Genes (5): TMEM63C, TMEM88, TMEM59, TMEM168, ANO1
Column: Supplementary_Data.pdf-7-TMEM11

Paper: PMC13766674
